Paper: PMC9099939
Gene lists read by software from the paper's tables and supplementary files (Rummagene). Names were converted to human gene symbols, whatever the organism studied; row order is not kept.

Column: nutrients-14-01694.nxml--Primer
Caption: 10 µL. Annealing temperatures, product sizes, concentrations, and sequences of primers are displayed in **Table 1**  Primer sequences, size of products, concentrations, and the protocols used for qRT-PCR measurement. Housekeeping genes were ACTβ, PGK1, and GAPDHACTβPGK1GAPDHKeap1NFE2L2PGC1αNRF1TFAM
Genes (5): GAPDH, NFE2L2, NRF1, PGK1, TFAM
